Paper: PMC11291134
Gene lists read by software from the paper's tables and supplementary files (Rummagene). Names were converted to human gene symbols, whatever the organism studied; row order is not kept.

Column: NIHPP2024.07.25.605147v1-supplement-1.pdf-0-Genes
Genes (9): BCL11B, EOMES, FOXG1, GAPDH, MAP2, PAX6, POU5F1, SOX2, TUBB3
